Paper: PMC3153303
Source: Rummagene, which extracts columns of genes from supplementary tables. Genes are given as human symbols even where the study used another organism, and not in the table's order.

Column: ddr243.nxml--Gene_name
Caption: of high-functioning autism with a total average IQ of 93.05 (SD = 22.75) (Table **6**)  Clinical phenotypes and the genes involved in oligogenic heterozygous events among 23 probands with ASDTSC2SHANK3UBE3ATSC1CDKL5FOXP2GRID2MECP2HOXA1
Genes (6): FOXP2, HOXA1, PTEN, TSC1, TSC2, UBE3A

Column: ddr243.nxml--Gene
Genes (11): CACNA1C, CDKL5, EML1, FOXP2, GRID2, HOXA1, MECP2, SHANK3, TSC1, TSC2, UBE3A

Column: ddr243.nxml--First_gene
Genes (6): CACNA1C, FOXP2, HOXA1, SHANK3, TSC1, TSC2

Column: ddr243.nxml--Second_gene
Genes (9): CDKL5, FOXP2, GRID2, HOXA1, MECP2, SHANK3, TSC1, TSC2, UBE3A
